Source: Rummagene, which extracts columns of genes from supplementary tables. Genes are given as human symbols even where the study used another organism, and not in the table's order.

Genes (36): ARSF, CBLN1, CCNE1, CCNF, CCT2, CCT4, CCT8, CIAO2B, DACT1, DDB1, DES, DYRK2, FRMD5, GPR75, GSTA2, HDIP1, KCNQ4, KCTD11, KRTAP5-7, LARP1, MFRP, MTRF1, MYH1, NFAT5, OR10H3, PHKG1, POLK, RBMX, RPAIN, RTN4RL2, RUVBL1, SLC16A13, SRRT, SRSF3, TCP1, VIPAS39
Column: pbio.3001543.s010.xlsx-Timepoints_breakdown-Genes_exclusively_in_T6
Caption: associated with the RPAhigh fraction changed from day 6 to 15 (Fig 1F and **S1 Table**)  Read counts and MAGeCK-derived results for each experimental time points of the CRISPR-Cas9 screen.Related to Fig 1E–1G.(XLSX)  Click here for additional data file

Genes (24): BCR, BTBD6, CCNK, CDC14A, CEP63, COPS8, DNAJC1, ERCC3, ERCC5, GTF2H2, GTF2H3, HSD11B2, LCP1, MXD4, NCBP1, NEDD8, NEURL2, PSD4, RFC3, RFC5, SCAMP4, SPRR4, UBA3, USP7
Column: pbio.3001543.s010.xlsx-Timepoints_breakdown-Genes_exclusively_in_T9

Genes (19): ATP11B, BEAN1, BRPF1, CHORDC1, FAM24A, FDX2, GARIN2, HIPK3, OPCML, PRCP, PTTG2, REV1, SUPT7L, TELO2, TRIO, TTI2, UBOX5, WBP4, ZDHHC2
Column: pbio.3001543.s010.xlsx-Timepoints_breakdown-Genes_exclusively_in_T12

Genes (24): B4GALT3, CNNM4, COIL, DCUN1D5, DPP7, FAM216B, FIGN, FOXE3, GNB1L, IRF2, LILRB2, MAB21L4, MCHR1, MMS22L, MS4A3, MYH8, PCDHB5, PHF8, PPM1B, PRPF39, PRPF40A, SLA2, SLC6A2, SPPL2C
Column: pbio.3001543.s010.xlsx-Timepoints_breakdown-Genes_exclusively_in_T15

Genes (6): ERCC2, RAD1, RIF1, TADA1, TTI1, UBE2N
Column: pbio.3001543.s010.xlsx-Timepoints_breakdown-Genes_in_T9_and_T12

Genes (7): HUS1, POLH, RAD18, RAD9A, RFWD3, XPA, XPC
Column: pbio.3001543.s010.xlsx-Timepoints_breakdown-Genes_in_T6_T9_T12_and_T15

Paper: PMC9584372 (part 3 of 3)
